Paper: PMC7064999
Source: Rummagene, which extracts columns of genes from supplementary tables. Genes are given as human symbols even where the study used another organism, and not in the table's order.

Column: PATH-250-346-s005.xlsx-sheet_1-Supplementary_Table_S1_Primers_used_for_PCR_with_Fluidigm_Access_array_system
Caption: Illumina MiSeq sequencing 32. Primers and PCR conditions are described in supplementary material, Table **S1**  Table S1. PCR primers and conditions used in the study  Click here for additional data file
Genes (8): CCND3, TNFRSF21, CD28, DNMT3A, TET2, RHOA, PLCG1, IDH2
